Paper: PMC11081324
Source: Rummagene, which extracts columns of genes from supplementary tables. Genes are given as human symbols even where the study used another organism, and not in the table's order.

Column: pone.0302856.s002.pdf-0-Unnamed_0
Genes (13): ARID1A, CASP8, CDH1, FOXA1, GATA3, KDM6A, KMT2C, MAP3K1, PIK3CA, PTEN, RPGR, SF3B1, TP53
